Paper: PMC10163765 (part 2 of 5)
Source: Rummagene, which extracts columns of genes from supplementary tables. Genes are given as human symbols even where the study used another organism, and not in the table's order.

Column: 12864_2023_9334_MOESM8_ESM.xlsx-Module_0_grey-gene_name
Genes (1864): ARID3B, ZSWIM1, SEC23B, COQ2, SLC35F3, FPGT, ID2, EPHX4, LRRC24, DELE1, RASA3, NCF1, SCMH1, ATN1, ZC3H14, SLC22A23, ETFDH, ESR2, TMPRSS13, MLLT10, RNASEH2B, NUDT8, GDE1, ADGRE5, CCDC106, PDE12, CPLX2, SLC31A2, GRWD1, MRI1, POLR2B, ESCO1, EGFL6, PIK3R4, TPM3, MTA3, CROT, AFG2B, GPAT3, BAX, COQ4, SLCO4A1, GRP, EDC4, SPON2, CERCAM, KLHL7, TJP3, DLL4, MTMR11, SULF2, IGFBP7, OTUD7A, DEUP1, CPT1B, E2F5, DYM, AXDND1, KCNK2, CDH12, MEOX1, MED12L, PPP4R3A, CCNK, PRKAR2B, ARPC1B, ACAP3, CBFB, GINS3, TGFB1, PEX5, EPN2, SLITRK5, KHDRBS2, PIK3C2B, LRP1B, NTN4, PGBD5, TBCK, VOPP1, VPS16, LDHD, WDR89, ATF5, SPHKAP, FUCA2, CDK20, TAGLN, ADGRL4, CAVIN1, UMPS, CAND1, ALDH3B2, AARS1, DRAM2, TOP3A, SLC41A3, NHSL1, RAB21, TXNIP, INTS8, RNF40, JAZF1, PUSL1, FAM219B, MCM4, VAV3, ARMC9, IGSF3, TOP3B, ANXA6, RPS6KA6, GRIN2D, F5, CBL, RANBP3L, IGHMBP2, AZIN2, MITF, TLK1, PARPBP, ASB6, TBL3, MAPK11, SPIRE2, RHOBTB1, TYW2, MEF2A, ZHX2, FAM177A1, DOCK8, DST, SMAD4, RNF157, CACTIN, MAP2K1, VWA5B1, DCLK2, IKBKG, NGLY1, CLCN6, PODXL2, GNB1, POLQ, SLC2A4, PLD6, URM1, FGGY, ITGA10, LRRC4B, PRDX6, WSCD1, CRYBA1, MCM7, CSTPP1, PCDH15, SOSTDC1, TMEM237, REV3L, SULT1C2, TBC1D17, R3HDM4, NR6A1, ITGA2, N4BP2L1, PRAG1, CASC3, RSAD1, IFT38, APBB1IP, GRIK3, SDAD1, STAU2, PTPN7, RCC1, AP4B1, HADHB, BBS4, GCAT, SMARCD3, PIGL, HAPSTR1, DRD4, TBC1D12, UVRAG, NMD3, TEAD1, NANOS3, BPHL, GPAT4, LOXL1, MFN2, ACP7, RALB, NCAPG, NR3C1, RIGI, TMEM53, GSE1, SHLD2, DLG3, DUSP4, RIMBP2, SPG21, SLC3A2, MYBPC3, ZNFX1, ZNRF2, XPOT, RCAN3, KIAA1217, DHX29, GATA3, EXOC2, GTF2A1, BRF2, ADCY8, TNFSF12, ROBO2, PAFAH2, SLC25A34, AZI2, CD34, SHISA2, TCIM, ZBTB10, RXFP1, ACAD8, RBM43, KIAA0408, MED16, BCS1L, BCL2A1, EGFR, MORC1, HOXA4, LRRC3C, CHMP5, KCNMB4, STRADA, FOS, ADAMTSL3, ENDOD1, EYA1, METTL22, MAST4, SIRAL1, FBXL2, CPTP, VMA21, PGRMC2, DPYSL3, IGF2, RIPK3, PRELID2, MAP3K4, INO80D, USP38, ETV3, PPP2R5E, MUS81, RAB11A, GPM6A, TMEM255A, AK8, PDIK1L, CDH20, LSM14A, PHKG2, PLAT, PIF1, INHA, TTC5, DNAH1, ANXA1, EGLN3, SLC50A1, SP3, ZFR, CAAP1, GRIN2A, IRF8, RCC1L, NRG2, MMS19, FBLN1, FUT8, ME1, CTXN2, B3GAT3, MLN, ST6GALNAC5, SERAC1, CLRN1, KIAA1755, FAAP24, ADGRB1, MTPAP, ANKRD55, HEMK2, BORA, PACSIN2, LAMB1, UHMK1, LTA4H, SPART, USP45, LCMT1, SYTL4, RBP7, SIX1, GOLGA5, ZFTRAF1, POLR2L, KIF18B, QPCT, PKP2, ADM2, MOV10, BMP7, UFSP2, FSTL3, ADSS2, DNAJB13, ASCC2, KIF9, ATP2C2, PPHLN1, JARID2, RIPK1, CCSAP, ITGAE, PPP2CA, RASIP1, MID1IP1, IQGAP3, TTLL7, WDR91, ZNF521, ANKRD27, KATNBL1, AP1AR, ARHGAP6, SPMIP11, EPS8L3, WNT4, SCGN, ASRGL1, RNF208, MAP4K2, UBA5, KLHDC3, PLEKHG5, ADGRL1, BLOC1S4, HTATIP2, FUNDC2, MOK, PRUNE1, TENM1, CCDC38, POLRMT, NR2E3, LZTS1, UBE2V2, PKDCC, AP3B2, WDR90, KIAA0930, MMP28, DNMT1, VWC2, SDK1, RNF26, CDC14A, SIAE, CYP4F22, DAO, RENBP, OTC, GDPD1, CHRNB1, TMEM145, HS6ST2, NUCB1, CDK17, NUP205, CERS5, DNAL1, MTHFD2L, NPNT, DLK1, PBX2, ITPR2, CPSF1, CRYAB, LPCAT3, LZTS3, CHRNE, CD200, PGGHG, SEMA6B, MLLT6, KDSR, MRAS, RASA1, CNOT3, ST8SIA5, FERMT2, SACS, CXXC5, NDFIP1, DNAH6, RERG, GNPTAB, SMYD4, TSC2, CYP17A1, ETF1, SLC9A8, SPDL1, CNTD1, PRRG3, RSU1, TMEM80, PPID, TMEM38B, RAP2C, CRLS1, BCO2, ENTPD3, MRPL3, TWNK, CARMIL1, DCTD, SOD3, TMEM39B, EBI3, CYBRD1, RAB25, SMAD1, TMEM168, DRC3, BRINP2, PCTP, SMIM13, PTAR1, CASP9, CNTRL, EAPP, AGPAT1, CMTR1, WRN, P3H2, TLE2, GRIP1, CELF2, CBX2, IER3, HS1BP3, NSUN4, ARHGAP29, UNC5C, RAB37, SLC4A5, NELL2, KTN1, IL17F, TMEM37, MSMO1, USP43, SCRIB, KIF15, NOS2, CEP85L, ACTG2, TAP1, RALA, VEGFC, DCXR, CNBP, LIG1, SLC26A8, CECR2, FRYL, MECR, PDE4D, NAA80, PTN, SLC22A31, UNC45A, STX2, ZDHHC14, BTBD3, RTN4RL1, ZMYND10, PNPLA3, COX11, PEX26, UMODL1, NRXN2, TRMT13, ERCC8, ANO8, UTP4, DBP, ARL8B, SPATS2L, FAAH, RNPEP, TMC5, CPM, RAB27B, LIPE, GRPEL2, NR4A1, CCDC62, UNC45B, ITPKA, DYSF, FGD2, SCRN3, HMCN1, TNFAIP8, EMID1, LRRC40, AFMID, TASP1, CEP170, TWIST2, TRIP4, SETD9, IFI35, FTO, RNASEH2A, GALNS, ATP6V0C, C5, STAP2, MATN4, FBXW8, ATIC, SPRING1, NAT10, HSD17B8, LAMB4, DUSP19, SLC66A1, SLC37A2, DUSP1, THBS1, HDAC10, GGH, LRRC20, WNT8B, APBA3, CD109, TMEM45A, NVL, CNOT10, DOP1B, ARB2A, MYO1C, P2RX4, PIK3R1, SYNPO2, LONRF1, ZNF385A, MYO1E, ST8SIA2, IVD, MAFK, DRP2, KCNJ5, MAP2K4, ZFHX3, SCML2, SUPT3H, FADD, MAPT, NUDT7, SPTLC1, NTNG2, WDR54, STEEP1, PDXDC1, PM20D1, RAD9A, BAIAP2, HIF3A, ARHGEF28, CALR3, LCK, TARS3, SLC27A1, NWD2, RGS7BP, ESRP1, OPCML, IKZF5, GOLGA1, PAIP1, SESN1, ACSL5, AKNA, DDX31, TMEM167B, CFAP418, LNX1, GTF2A1L, VPS8, YIPF1, CSMD3, SNCAIP, TMEM101, METTL18, CD99, YTHDC2, ATP2C1, EZR, WASF2, KITLG, ITPKB, WNT10A, LRRTM3, STRIP2, CRISPLD1, NAGPA, LONRF2, LRP8, C8orf82, TDP1, ST6GAL1, TAMALIN, ACO2, CCDC158, OSBP2, TRPC6, ZBTB24, B4GALT7, MMP27, RNF213, EGR1, GUCY1A1, KIF19, DHX40, CDKL1, ERI2, DAZAP1, RABL6, REEP3, NKX3-2, SFMBT1, MFAP4, PRR7, HEATR6, PFKFB2, HLTF, PDE1B, EIF2AK2, ZNF598, KCTD15, PDLIM2, XAF1, TBCD, MOCS2, CSMD2, CRADD, TMBIM1, SEPTIN3, RSAD2, SQLE, PEX10, GRIN3A, PEX11G, GCLC, SEPHS1, TTC21B, FHIP2B, GAK, ANXA5, UTP23, SLC60A1, MYO1B, COQ5, CLPX, PLAG1, GRAMD4, ATP13A2, SEPTIN8, PLEKHH3, FMN1, FAM174B, WDR83, GUCY1B1, HKDC1, HYAL2, GLI1, EPAS1, USP8, SYT11, ABCB4, CHMP4B, BLTP3B, MOCOS, LYSMD2, LAPTM4A, NUP155, DSCAM, ATP1A2, PI4KB, NOXO1, PMP22, TFAP4, VPS13B, ALPL, CCDC63, VPS35L, ELMO3, TRIM44, GPR75, ADAMTS15, ATP1B4, KIF26A, FGD5, CENPE, EGFLAM, GRB7, KCNMB1, DPH1, MIF4GD, KCNH3, PCCB, SND1, STK32C, KLF6, RASL11A, TUFT1, TRANK1, ATP6V1A, WIPI1, PANK1, PARM1, RND2, ADGRL3, EXO5, SMPD2, LIMK1, ITIH5, ADPRM, PPP1R1C, GLYCTK, CDCA7L, BMAL1, EIF1, TPM1, COL1A2, SEC61A1, TGFBR2, PAPLN, CMTM7, PTGS2, RND3, DCLRE1B, NIBAN1, PDK2, TSLIG3B, KAZALD1, P3H4, DOK5, PGAM2, PLCH1, PALD1, STK25, PNPLA8, SPSB1, MRPS31, PPP1R8, IGF1, PACC1, CREB3, NR0B1, FABP5, CCDC186, GAMT, EPHB3, HYAL3, ATP7B, CD2AP, MLPH, TAF4, TRIM23, SLC37A1, PIM3, CEP89, ATOSB, STXBP5, BSCL2, OMG, PLXNC1, BTG1, RAC3, ATP2B4, CAMK4, BBS12, MAP7D1, TMEM59L, SMAP2, MMP24, CLYBL, PDE4A, NOC3L, SOCS6, CLDN19, ACSBG2, ARK2N, HERC1, ADGRB3, PPP1R1B, RIPK4, THADA, LRRC7, IQSEC3, PARP2, GALK2, LIMCH1, ENTPD2, KNDC1, CAPG, EXOC3, CNTF, MTTP, DNAI1, ABTB1, SPTBN2, DOK6, TMEM220, ACACB, MORN4, PHF6, ACSF2, C14orf93, TMTC4, TMEM126A, ARFIP1, SHC3, ADISSP, UNC93B1, NDUFAF3, LCAT, WNK2, TAF9, FRMPD4, CA11, PUS7, FBXW9, CHP2, CLDN1, MNT, ADAMTS19, PIGY, SETD6, CPXM1, CIDEA, RNF5, FNIP1, DHRS7, PDE4B, HHAT, POLR2A, WFIKKN1, VEZF1, RNF149, ABRAXAS2, LRRC46, PAICS, FGD6, MMP9, ANKRA2, ABHD17C, PPP1R3C, SEZ6L, GLT1D1, DRC11L, CNST, PRADC1, TMEM71, ELL, PIGH, HNRNPK, DFFB, PRKAG3, RARG, MPND, EML4, DEF6, ANAPC5, SEC31A, EMP1, ILDR2, OLFML2A, R3HDM1, GTSF1, LRRC23, DNTTIP2, APEH, SLC9D1, ZNF281, CDH2, OSBPL3, ALKBH7, MAP3K7, NUDT18, TTC7A, CDC45, GPC2, TRAPPC11, PRELID3B, VAV2, CPVL, RAB40B, TMEM38A, LRSAM1, UTP25, TMEM177, RAI14, ORC1, INPP5K, RABEP1, RBMS2, PTPRO, GRHPR, CFAP95, BROX, THBS4, CRIP2, ARHGAP25, AAMDC, ENO2, ANKRD24, AFAP1L1, RAVER2, SYT12, PRRG4, DOCK6, GATAD2A, INTS1, FNDC5, PACSIN1, IGFBP2, MTSS1, RABGGTB, NT5DC1, ECSIT, ABLIM1, SLC25A1, SNX7, SMAD6, PHOSPHO2, USP47, GALM, TMEM204, HDAC5, CHIC1, NHLRC3, WIPF3, MSRB3, WSB1, RNH1, ZBED4, GAPDHS, HOXA2, MELTF, PGAP2, STAG2, SMPD1, CXCL14, ALDH4A1, PPP4R1, MTO1, ADA, TUBD1, EIF4G1, GAR1, ZWILCH, EDN1, FHL2, GRAMD1C, MMP17, DDAH1, NR4A3, FBXO30, PTP4A3, MOCS3, CD47, CNIH3, ACP1, ARHGEF37, PRDM4, SHMT2, WLS, HOXC6, NOCT, NFKBIZ, FMNL2, C7orf25, RAPGEF3, ZMYND15, THUMPD2, CAPN6, CAPNS2, CREBL2, SRP68, SLC27A3, CNIH1, EPHA7, MITD1, DALRD3, RASSF10, CAST, ARR3, LGALS3, IRAK1, ACAD11, RELB, ESRP2, CMAS, SLC49A3, CRTC2, DNAH7, COASY, KCTD20, MSI1, LRRC1, PIBF1, FABP7, ZDHHC2, WT1, EFEMP2, ZBTB16, CLP1, PTX4, RASA2, XPNPEP1, RELL1, NTM, CAVIN4, SLCO5A1, ALDH1L2, FER1L6, ERCC3, B3GNT2, S100A14, RIBC1, ZDHHC18, LIN7C, MED4, IARS1, PRPSAP2, SRD5A2, RAMP3, HCN4, NUP50, SLC35E2B, CNEP1R1, ANKRD39, C1R, LARP4, RAB3C, PIK3AP1, MAP10, PDZRN4, NUAK2, EFHC1, C9orf85, LARGE1, NXPH1, AK4, YY1, AQP9, ABCC9, KIF5C, NBR1, BMERB1, MARK2, SHISAL1, SELENOM, NCCRP1, RBCK1, DPP10, PRR14, SH2D3C, ECEL1, PTK2B, NXPE3, DYNC1I1, WDR1, PPIL2, PEX7, GFM1, PRDM6, ACTL6A, FSD2, RILPL1, EPSTI1, USP15, CSMD1, GRIP2, FAM120B, HOXB3, REXO5, LONP1, KDELR3, TMEM41B, SMPDL3B, PAK1, TRMT1L, PLPP2, TMEM79, TTC8, CCDC150, GMPS, MBP, ELFN1, RAB6A, HGH1, HLX, GOSR1, MAPK13, GLDC, NUBP1, PIM1, ZAR1L, SLC25A24, CMTM3, COMMD9, TLN2, MCAT, ARHGAP30, ABHD14A, EIF3B, C1S, ARID3A, BRAT1, KDELR2, CIMAP1B, FANCB, ABCA2, HHIPL2, KNTC1, NRP1, MAN1C1, KCNRG, RNF25, TANC2, APH1A, DLGAP4, ITPK1, VTI1B, ETFA, ZNF804A, LRRTM4, FMO5, NAA60, PI4KA, TRAPPC12, RRP12, FASTKD3, LGALS8, RAP1A, BKGD, PRELID3A, EXO1, RFX2, GNG2, EML1, RHBDF2, ZC3H12C, ALKAL2, CFAP161, MYLIP, LRRFIP2, POLD1, GEMIN4, PLEKHA3, QRICH1, METTL21A, TAF6L, ADCYAP1, RFWD3, PFKP, PCMTD2, WRNIP1, RAI2, ACSF3, MSL3, KCNAB2, ATP4A, RSKR, MBD5, PODNL1, ABLIM2, ITPRID1, SOCS4, HSPB8, MARCHF7, FANCD2, QRSL1, MCU, CCNE2, ALPK1, CLEC16A, TSPAN18, PACRG, DDX20, CCKBR, GFRA1, DCLK3, MAPK9, ZNF341, SGPP1, LCLAT1, PPP1R12C, ANKS1A, DENND6A, KLC2, KMT2C, ST3GAL4, PPP4R4, LDB3, ANGPT4, TTLL12, AOC1, RPAP1, CHRM4, RPUSD4, TANGO6, OSR2, IFIH1, DPF3, AGTRAP, TTC38, GLMN, PRSS54, MOXD1, ACOT7, TPMT, CNTN3, ASB5, YIPF5, KIZ, MYH6, TBXA2R, CLEC3B, EXOG, MAP2K5, LAPTM4B, PTTG1IP, PRKN, NKAIN3, BBS2, PASK, FREM1, LRFN1, TM7SF2, SLC33A2, ECHDC2, ARHGAP4, NEK3, SKA3, RIC3, AGAP2, NDNF, USP25, SARDH, RUNX2, CHTF18, F8, ATRIP, ARL3, COG6, ENTPD5, SYT7, JAK2, PRSS12, HMGB1, NPAS2, CLIP4, HELB, SKIL, NT5DC3, DUS2, HCRTR2, POGLUT1, TM2D1, SMARCC1, PUS1, SKIC2, PLTP, TMEM50B, PCSK2, VSIG1, ALDOC, ATL1, TWIST1, APBA2, NANOS1, NUDT14, FOXC2, GFUS, TOR1A, JMJD7, MTG1, SLC2A6, NPL, WDR24, KIF5A, TIMELESS, CDC42BPG, REEP4, SHC4, XRCC3, TRPV1, ABCA4, MAPKAPK3, WDR48, MIDEAS, CENPI, GCN1, SNX8, APOH, DNAJB9, KAZN, CXCL12, MMACHC, JAM2, COG5, SUV39H1, PLD3, ETNPPL, TMEM222, HPS3, RMDN1, HBS1L, ORC2, NARF, POLK, FHL1, CLEC19A, PAN2, DARS2, FZD8, DAPK1, SPATS2, STX1B, SENP5, RTTN, ATP13A4, TUBB6, NAE1, RHOT1, DLX2, TENT2, CREB3L3, TRIM37, OXTR, HCCS, TRPV2, GALK1, GPAM, CDC73, TM6SF1, STC2, RRP15, INTS13, SASH1, UCKL1, LYSMD4, CACNB1, ANAPC2, USP28, HRH2, TSHZ2, AATF, GRIK5, ZNF384, INTS10, GXYLT2, PEMT, GEMIN5, MTCL2, MXRA5, ANKRD46, SEC22A, GCKR, COP1, C19orf47, TNXB, CUEDC1, LRRC73, DEF8, SCNN1B, RYR2, CCND1, CNKSR1, ADAMTSL5, GTPBP10, GPR143, PITPNM2, EPB41L3, TTLL9, RIOK2, GMFG, ITGB2, TTI1, SMTNL2, CASP3, PSMG1, HNRNPD, GAS2, HYKK, AEBP2, TMEM161B, SSTR1, DISP2, ZCCHC24, BTBD10, RNASEL, PRRT1, PACRGL, DHX37, TMTC1, OSTC, DHX58, OAS1, KLHL23, LIAS, RFXANK, MN1, ALKBH2, SMAD5, EPS8, MICALL1, PIGX, POLR3B, MTREX, NDC80, SERPINE1, LIG4, PDZD4, ING2, ASIC4, GPC3, SYNC, STAT2, GPX7, EFHC2, NOL6, SLC25A43, WDPCP, IL17RE, MED6, RAMP2, LMOD2, ARL5B, CD247, POLR3C, DDX60, PANK4, FOXJ2, TGM1, PCBD2, PDCD11, WHAMM, MARCKS, CADM4, HADHA, INPP5A, LIG3, PAIP2B, PRR5, RASGEF1B, PI4K2B, SLX9, ANLN, AP4E1, RGS10, TNN, RAB19, PKD2L2, RAPGEF4, CTHRC1, THRA, ETV7, GPAA1, LRFN4, MICU2, FZD9, NLE1, NPAT, MYBBP1A, KRI1, KIF25, LTBP4, CH25H, ATP8A2, SATB1, PCDH18, SLC4A2, RANBP9, PCID2, HELLS, PPFIBP1, FAM135A, C1QTNF12, ASXL3, SKAP2, LSM2, BMP1, VPS11, TATDN3, CTSK, VAMP5, CEP128, SLC12A7, PSMD1, POLI, WDR81, CLN6, PAMR1, SNRNP35, TRMT9B, FBXO22, PRPSAP1, DGLUCY, ZFP36L1, ADCY9, LSM14B, PDE1A, FIG4, KBTBD2, KIF5B, TMEM161A, KLHDC9, GULP1, DENND4B, RUFY3, NLGN3, NEK10, BTBD6, JPH1, MFAP5, SGK1, ISG15, TULP4, GDAP2, HECW2, KLHL21, PHKB, RFC1, ARID5A, GEM, ABHD6, STAMBPL1, BMP6, MAP4K1, TRPS1, AIF1, ARHGAP40, ANGEL1, CDH5, ATE1, PKNOX2, CFAP58, SLC7A6OS, METTL13, OSBPL9, ZNF207, TCF7L2, ZNF423, POGLUT3, SEH1L, FNBP1L, TECPR1, MEGF11, ZMPSTE24, MID1, PHACTR4, ITGA7, COMMD10, NRN1, REN, CIRBP, LPAR2, NIN, ANKRD13D, TESC, FBF1, WFDC1, DOCK1, FLT1, RPS6KC1, CCNB2, NQO2, CRYBG1, GLB1, EPHB1, PPP3CC, THSD7B, KRT19, SLC6A6, ALDH7A1, APMAP, RGS11, BDNF, HECTD4, VAMP8, RHBDD1, PBXIP1, SFPQ, DNA2, APBB1, PEX12, RADX, DAB1, ADTRP, AP2A2, HSD17B11, SNX21, NOVA2, GIT1, UTP20, BCAT1, SULF1, TDO2, PNCK, DHRS11, PBLD, RIPK2, FBH1, C11orf68, ZFTA, SCAI, NEK5, EPC1, FBXW7, ID3, METAP1D, MTMR4, CHMP4C, DDX59, NEIL1, FAM199X, ARL14EP, PPARG, EEF1A2, GCC1, MRPS22, CPB1, DROSHA, CALCRL, CCDC30, SPATA6, NCOA6, PLEKHO1, FERRY3, ATG14, SLC25A17, RWDD4, GYS1, BARD1, RALYL, TMEM208, ZDHHC20, FAIM2, ASCC3, NCALD, LRRTM1, EGLN2, EPHB6, MTBP, OGFOD1, PLPPR3, BCAR3, USP12, KLF15, GNAI1, TMEM147, PAK6, PNPT1, PARS2, HNRNPLL, PTPN13, DENND4A, SPOCK1, HGS, PTGS1, LYPD6, SGK2, IGSF22, KIT, BDH2, FSTL5, NENF, AGTR1, COBL, COMMD5, TRIM3, CEP57, CRISPLD2, CAMK1G, TANK, VLDLR, GEMIN8, STX6, RNF125, MLKL, ASIC2, TMEM63B, GPR161, HDGFL3, AGO3, DGKB, NUP210L, SFXN3, NHERF1, PAM, FXN, SH3BP2, AVIL, RGL3, PROX1, WDR3, FDXACB1, ARFGAP3, GABRR2, PCMTD1, SNX10, OTUD1, TAGLN3, TMEM26, RNF220, DDX49, SC5D, GRIA2, ARHGEF39, TSKU, ASTN2, RBL2, RMC1, C21orf91, SERPINB8, RERGL, CA5B, CAD, HEMK1, RTKN, ENOX1, ZFAND3, CACNB2, GFM2, PTGFRN, USP19, ARL6IP5, HELZ2, OSBPL11, PLPP6, ARPC5, KLF7, PCBD1, ADAMTSL4, GRM8, LOXL4, MCF2L, GREB1L, SOCS1, UAP1, ROR1, CITED2, CACNB3, DNASE2B, MRPL51, MAFB, RPGRIP1L, TMA16, SRGN, TXNL4B, ADCY2, GSK3B, ILRUN, DYNC2I2, SLC44A2, HDAC4, C5orf34, TRIM13, PGM5, FAM161A, LRRC15, SLIT3, BRINP1, AIFM3, PLCG1, SEC24D, CACNA1I, HK2, C1QC, DMXL2, WDFY4, C1QA, ACOT11, ACP6, FAN1, TSPAN9, FANCE, ANGPTL5, BCKDK, CDH26, TUBGCP3, CYTH1, SNX11, CMTM8, DMC1, NAF1, RRAD, LINS1, CMC4, ORAI3, DVL3, RASD2, ALAS1, NUB1, ANKS1B, CA2, SST, TRIM2, METTL6, TNFRSF19, SH3D19, APOD, TAF4B, SLC25A23, BLNK, MYOM2, NCKAP1, RBFOX2, CRYBB1, FYB1, RPL3L, MAP2K7, CYB5R2, PFKM, PAK1IP1, CYP27A1, NFATC4, FAM89A, CRTAC1, SCP2, USP30, CNTN6, PSMB8, RSPO1, ADAR, ITGA9, MED12

Column: 12864_2023_9334_MOESM8_ESM.xlsx-Module_1_turquoise-gene_name
Genes (1440): LTBP1, PIH1D2, ABHD16A, MLF1, RPUSD3, INPP5E, RUNDC3B, ANKRD17, ARL13B, FEM1C, WASHC3, HERC2, USP42, SLIT2, AGFG1, MSI2, TRAPPC3, CSRP1, DR1, ST6GALNAC4, TIPE1, MBTPS1, NDUFAF5, MAP3K5, SETD5, GPATCH2, FAM8A1, SPG7, CCDC157, CCNA2, TFDP2, SIL1, CDKN2AIP, SELENOT, KCTD19, DDB1, ARHGAP26, SUCO, CRYZL1, LRRC56, PCGF1, RRBP1, PUM1, ARPP19, HSP90AB1, BTBD9, MFAP2, VPS13D, PARD3, GLRX2, PROS1, LSR, IL1RAPL1, CCS, DUSP16, CALR, RAPGEF2, GPR180, SPRYD4, EML5, MAN2A2, EHD1, SEC11C, GGCX, SLC1A6, SNN, SDK2, B3GLCT, SLC35E1, SRP9, ENO4, SNX27, TBC1D22B, NAMPT, PPP1R1A, TOP1, WDR53, TIAL1, FUZ, BFAR, NDUFAF7, UTP18, ITPRID2, GDPD5, PNISR, WWP2, SLC25A16, SCIN, RAF1, TMEM266, BRCA2, ACAP2, BMS1, TGS1, LAMP2, TMEM115, NOL8, NRBP1, POU2F1, RHOB, DNAJC10, TSR1, SBF1, TMEM198, CHP1, CRELD2, TEKT2, EPS15L1, OBI1, SGSM1, C9orf72, RNF145, ZC3H7B, ZFP36, ZNF326, ATP6AP1, CROCC, PLEKHM1, AGAP3, ECPAS, CISH, UGP2, AAMP, C2orf69, CEP72, CNTROB, RNF215, DERL3, GRN, LYPD2, PIP4K2B, AKAP7, ATG101, ROCK1, SLC22A15, SLC37A4, WIF1, XPO7, LAMA1, SUPT5H, ARF4, RPS6KA5, MYPOP, POLR3A, SERPING1, C4orf33, OCLN, N4BP3, ASXL1, ATP13A3, AKAP12, ARVCF, TUBB2A, DYRK1A, SPINT2, UACA, GZF1, PDZD11, CAPZA1, ZNF638, NT5M, SDF4, SIAH2, SLC35A3, TOMM70, GOLGB1, MICAL3, BAZ2B, NCSTN, OGFOD2, EPC2, PLXDC2, FHIP1B, CEPT1, HTRA1, MAB21L3, VRTN, FBXO21, PRKCD, STOX1, UXS1, PAWR, SRSF5, ARSG, SPNS1, CD63, CDK2, RFXAP, ZC3H13, TUT7, RNF13, RPAP2, MON1A, SPARC, TNFAIP3, NUDCD1, ZCCHC10, CEP43, KPNB1, ABCE1, MCM2, CCDC18, ACOX3, GTF2I, ZFP36L2, GIN1, PIGS, SUPT20H, RFNG, CEMIP, EWSR1, OSCP1, PHTF1, GLB1L, PPFIA4, ALS2, PNN, WDTC1, ABHD1, THTPA, NFIB, ACTR10, DEGS1, PIP4K2A, NDRG2, FAM193A, UGGT1, NPTN, COG1, YIF1A, MDM4, HPS1, MINDY1, OXNAD1, AAR2, CALD1, CD40, TRAP1, ACADL, NARS2, HS3ST6, ACAD10, FAM149B1, HMGXB3, GPR155, CEP192, KLHDC2, PRKDC, ROCK2, HIP1R, NDC1, SF3B1, HSPA5, INHBA, FEZ2, ELP3, RHOA, SUMF2, ENTPD1, SGSH, NUP160, DAXX, RASSF1, ING1, DCLRE1A, THRAP3, STRADB, FBXL12, UBE2K, DENND2A, CCNF, SLC61A1, CYP39A1, EEIG2, TET1, DNAJC30, PHRF1, RNF207, RETREG3, DHX35, TXNRD1, TSC22D2, NHLRC2, HIPK2, ATP1B1, IPO5, STT3A, COQ6, HSD11B1L, PELP1, ERLIN1, CCDC191, ZBTB47, SENP6, PIAS2, EDEM2, DUSP6, PSAT1, NET1, NMNAT2, MORC3, VAMP3, RNMT, ORC4, BCAT2, NEU1, MTDH, MARS1, DEDD2, APP, STK36, P2RX5, RHBDL2, SNAPC3, MKRN1, GPHN, IPO4, VWCE, DNAJB1, ACSL1, TMEM263, UBE4B, MEX3A, KDM5B, ARID4A, TM9SF2, DPYSL4, BLCAP, PTPRF, COPG2, MFSD11, ZDHHC13, RSBN1, RNFT2, CTF1, PREP, PHKA1, HSPBP1, MFSD6L, NUCB2, NAV3, MAP1S, CLPB, HNMT, STMN1, GRIA1, CCDC6, BIRC6, EHMT1, CTBP2, SETD1B, TUT4, ASB16, RACGAP1, MDM2, TANGO2, ZBTB7A, NSL1, AUH, MSANTD2, SCAF4, TESK1, TIPIN, FBXL15, FAM110A, NMRK1, STIM2, FER, UMAD1, DGKA, SPRTN, SBNO1, ZBTB35, LSG1, GRK7, UBXN10, TUSC2, ARHGAP5, RPGR, AKAP9, UCK2, BOC, SSR3, SUPT6H, RGS3, ARMH1, IMPA1, IDUA, TRPV4, RARS2, NFE2L1, PHAX, FBXL20, RAC1, ZRSR2, U2SURP, ABCB6, KCTD5, CCDC181, JOSD1, SLC7A8, FBXO11, OAZ2, ARFIP2, AHI1, CSDE1, ASB13, NUP43, CCDC142, TXNDC15, CHPF, SCN2B, QSOX2, SPCS2, MEPCE, TIA1, NCKAP5L, RILP, HIGD1A, ZDHHC3, BLTP2, ADAM9, KRR1, SOX10, CEP78, TEX9, ANXA9, CHD6, LMAN2, TMCO1, DHX34, DPAGT1, FOCAD, DERL2, REST, BRAF, FUS, MED1, ZC3H6, RBM39, ZNF451, MAP1LC3A, SNX6, SLC35A5, NUMB, CHFR, ENPP2, TMEM185A, TPP1, KMT5B, EFHD1, PHLDA1, HRAS, BCLAF1, CUL5, MBNL3, GTF2H1, CCDC126, PFKFB3, SHTN1, WDR43, HLF, KIF4A, DRC4, CCNL2, DHCR7, DGCR8, PPIC, PPT1, DYNC2I1, INPP5B, GRK5, TMX3, TADA2B, TOE1, ARID4B, CEMIP2, TMEM132A, TMED4, MTX3, VAPB, NECAP1, RBBP6, PAAF1, DCK, PIEZO2, MIEN1, DHX15, FKTN, ZDHHC4, LGALSL, ZNF800, TMTC3, MYBL2, FKBP14, ITGA5, ODAD4, PLK4, MAST1, MFSD8, PCM1, DKK3, GSAP, QARS1, ADAT2, NOAZFP, ATP6V0A1, RAB3GAP1, PDS5B, PCNX2, ZNF574, JKAMP, CEP250, CYP20A1, DPP7, AGL, SUGP1, MYH15, TXNDC9, ZNF292, C1orf74, DNAJB6, TONSL, COG2, MROH1, SPNS3, ERAL1, ANGPT2, DCAF1, NUDT13, CHID1, ERGIC3, ERRFI1, UNC13C, CWC22, ZNF318, ARMC2, LETM1, JMJD8, RNGTT, ITM2B, SNX19, CHD3, FBN2, CCDC90B, CIP2A, PLBD1, GPATCH1, WASL, MYO7B, TENM2, TMEM178A, ALDH5A1, TMEM129, EIF2AK3, TRA2A, WDR19, LHFPL6, LENG8, TMEM120A, PCGF6, ACYP2, UPF3A, MED14, ALDH18A1, SESTD1, RPS6KA3, CUL3, LCA5, HES6, CACNA1C, SWT1, KIF21A, FAS, SGF29, CARS2, DDX52, MYCBP2, RAB11FIP2, CCDC66, TCERG1, MNS1, BAHCC1, G2E3, LEMD2, SAP30L, KLHDC4, NUDT2, KLHDC8B, GID8, CC2D2A, H6PD, PPRC1, BACE2, CSRNP3, RCC2, CALU, CDC25A, RTCB, YTHDF3, CALN1, ARHGAP33, IKBIP, NOL10, CRYZ, GNPTG, PYURF, SGSM3, GNAS, ENPP1, GCC2, CASK, SRSF3, DAGLB, MON2, MAP4K4, ZNF608, TPRN, LRIF1, CCPG1, FBXO28, ODR4, TRIP11, SMARCC2, RNF103, AP3D1, MAML2, SLC35H1, TTLL6, ANKRD54, RABGAP1L, KCTD7, ZCCHC8, SMARCAD1, NCOA7, SLTM, MAEA, MAP3K6, PPIB, TAF1A, KATNIP, IFT140, TRAIP, ZNF512, TUBE1, AP5Z1, INTS6L, WDR59, SMAP1, GOLIM4, AP1M1, RSRC2, TP53BP1, TMEM109, HUWE1, NFYA, PEX6, MACO1, RPN2, ANXA2, APPL2, HMGXB4, ETV5, FAF1, TNRC6B, ZNF526, BLM, ZER1, RAE1, CHADL, ILF3, G0S2, FAM3C, TMEM230, GALNT10, RAP1B, DND1, DNAJC16, CLSPN, HSP90B1, NT5C, CLK2, HS6ST1, KIF20A, PTCD3, SASS6, TXNDC12, BRD1, CITED4, PDXP, XPO1, STK4, MAPRE1, MCPH1, JAK1, FYRD1, SWAP70, LEPROT, NCLN, GNPNAT1, HNRNPUL1, ARHGEF33, MAD1L1, KAT6B, PCF11, GSPT1, SETDB1, WDR36, PHF3, SNX15, ARHGAP18, THUMPD3, ABCC6, CHD7, ANKRD6, PLEKHG4B, AK5, SEC11A, KCTD18, SEC23A, NOX4, POLA1, CTNNBIP1, CLK3, GLMP, MDFIC, AGMAT, RSF1, NIPSNAP2, TAX1BP1, AARS2, EXOC7, FLNB, DCPH1, FBXO16, AKAP8, ALDH9A1, PNRC2, EDRF1, C2CD2L, GOLGA4, WDR17, RB1CC1, SRPK2, CEP95, ASPM, MAU2, RNF14, NUDT19, ACO1, PDIA6, CCDC14, EFCAB7, ZFC3H1, NUP58, CCN1, CEP85, CCNYL1, PDK3, SRRM1, ECE1, BBX, CDC42, PRKD2, TMEM39A, DUSP22, MAMDC4, MARCHF2, DPP6, TARBP1, FGF14, RPA1, GGA1, WWC2, SYDE1, EIF2AK4, IFT57, SVIL, ARHGEF7, TNRC6C, NSMAF, TM9SF4, MERTK, TIMM17A, KLF12, EPHX1, SRRT, ASXL2, CCDC88C, DMTF1, POP1, SLC46A1, RAB2A, IL31RA, LRRC14, ZRANB2, HNRNPU, HEXB, CERS3, UBE2D3, P3H3, PINK1, FAM81A, CLIP3, TMCO4, PDGFRL, GRIA3, ZMYND11, SSH3, TM6SF2, NPRL2, CCNT2, RBM10, RABAC1, MFSD1, APPBP2, ABHD5, YPEL5, EEA1, SETD2, FBXO38, MYO1H, TULP3, SMARCA4, RBM20, CARS1, TCTN2, DERL1, ESYT3, ERO1B, MBOAT2, CDT1, NRDE2, PLIN2, LRGUK, C3orf38, CYTH3, MED7, RUSF1, SIMC1, MTHFR, ACKR3, SRPK1, MGA, DLGAP2, DHX36, DCAF17, AASDHPPT, TRMT10B, SUN1, PHC2, IKZF2, NAA50, PAG1, ABCC1, PCYT1B, RAP2B, PALB2, DPH5, CREBZF, YWHAZ, TSLIG2, TMEM269, MTERF3, ZNF488, POLR1C, NUBPL, FGFR1OP2, CNGA4, FGF22, SYNE3, PLOD1, SMC3, FAM131C, IFT172, IQCK, HMGA1, CEP70, CSNK2A2, FNBP4, PRRC2C, FAM204A, POR, YLPM1, SELENOO, DPY19L4, KCNN1, PRPF39, RAB15, SEC62, DLG4, ACAA1, GPC4, COQ8B, OPTN, WDR45B, SLMAP, MED24, CDK9, NKTR, SLC26A11, ANAPC4, AP3B1, AREL1, YJU2, CAPRIN2, SCOC, CHKA, DNMBP, CHURC1, BCL6, PARP3, NRARP, SH3GLB2, EFNA2, EPCAM, WDR33, RYK, RHOU, CRLF3, FAF2, SSR1, GHITM, DNAAF11, PTPRM, SLC29A3, C6orf62, GIT2, YTHDC1, MCCC1, KIF3A, ZNF512B, RARRES1, UPF2, CLASRP, LLGL2, NAA16, MKS1, SIRT3, PRKAB1, AHCY, MMUT, DPH3, SEC13, NDST4, LNPK, TNFAIP1, MAPDA, PRPF40A, UHRF2, AKAP8L, RBM26, CST3, TOPBP1, DYRK1B, SF1, PHETA1, UNC13B, CFAP410, INA, ARHGEF10L, GLO1, TXNRD3, MAPK14, SGCG, DDIT4L, IGF2BP1, CCDC146, TRPT1, SEPHS2, STIM1, YWHAB, P4HA1, PIGB, PTPRK, RASGRF2, USO1, POFUT3, BBS7, PIGK, MYO6, STIP1, TOM1L1, EEFSEC, RBM6, HMGCLL1, ENTPD4, GPR137, SNAP29, ZC3H4, SRRM2, PTPRT, TMEM248, SF3A1, CHMP2B, SYNJ1, CFLAR, TMEM65, FADS6, AKAP10, PHF11, SGCE, ELAC2, POPDC3, SKI, GTPBP6, MAP1A, CAT, VPS26A, GLS, RLIG1, MOGS, HSPBAP1, ATP11C, PAFAH1B1, CSNK1A1, RMND1, EIF2AK1, NBN, BCL11A, PRICKLE3, ITGB5, TASOR, USP44, DDX46, ST3GAL1, GIGYF2, RPAP3, RAB6B, ABCB8, LRRC34, HOXC4, CLMP, NEBL, KMT2E, HIF1A, IDH3B, MRPS10, CABIN1, ATP1A1, ZNF711, RAPSN, ZFAND5, EPB41L1, ATAD1, ING3, EIF3A, GMEB2, SPPL2A, VPS39, SLC2A8, CEP120, CDIN1, ATP13A1, NOP9, IPO8, PHF21A, DYNLT3, LYPLAL1, SOX11, HINFP, PMM2, PCNX4, SNRNP70, SEPSECS, GTF3C1, UFM1, ICA1, RNF115, ZDHHC1, OFD1, AMT, APOA1, BRD8, PRPH, INSRR, ITM2A, TBC1D15, MCL1, AMIGO1, TFB2M, ZBTB11, RECQL5, FGFR1, NXN, LYPLA2, ZNF462, TSR3, ENPEP, ATG9B, SPG11, OSTF1, FAAP100, ANP32E, KDELR1, VEZT, FN3KRP, CNTLN, MARS2, SRFBP1, HVCN1, KMT2B, FES, GPLD1, BCO1, ZBED1, TMEM131L, NABP2, ENAH, PIGO, FAM117B, METAP1, DNAJC24, INTS4, PTPRD, CYB561A3, CIMAP3, FERMT1, YTHDF2, FGFR2, ENPP5, RDH14, LUC7L3, KCNG1, RNF180, CNPY3, VPS13A, GBA2, VANGL1, ANAPC1, C3orf18, CAB39, WIPI2, WBP2, SLC16A9, KLHL12, SNF8, ZNF142, TRIB3, GRK3, ARHGAP44, SNX13, ACAT1, NUCKS1, CTPS1, PPP1R12A, ISOC1, DHX9, CLK4, NAA15, PDIA3, CEP63, ANAPC16, YARS1, DDOST, TXNRD2, AQR, ERAP1, RINT1, AKAP5, LUC7L, COIL, NAXD, CNPPD1, ZC3H7A, EXD2, PAX2, ITSN2, EPDR1, DLST, RPUSD1, UFL1, RELCH, HPF1, MAP1B, ITSN1, GBGT1, OXSM, SLC16A14, CBY1, CDK6, NECTIN2, MAPK1IP1L, CCDC32, TYK2, VPS13C, INO80, SPATA2L, ARGLU1, SRPX, AGBL5, DEDD, ARHGAP10, SUPT7L, TMCO6, SLC30A5, MTMR3, THOC2, CIBAR1, TSEN34, RPA2, SENP8, UBAP1, RIF1, SORD, SLC25A38, TFPI, FKBP4, ATP2B1, MIMS1, ATP1B2, PRPF40B, COL14A1, UIMC1, LAMB2, DEPDC1, MRPL44, NIPA2, TGDS, SRSF6, VARS2, ARHGEF11, LRRC17, ARL6, DDX24, CLK1, FLVCR1, IL10RB, MFSD2A, DNAJB12, DAPK2, RCBTB1, TRIM56, THG1L, GPCPD1, EXT1, GLCE, LMBR1L, SPCS3, DIAPH1, DNAH11, SEPTIN11, EXOC1, GTF2F1, CNDP2, CTSA, EML3, GFOD1, OSBPL1A, CTSB, VPS9D1, SINHCAF, PDE7A, FAM161B, VIRMA, NCOR2, HIBADH, ATF7IP, PURG, DUSP9, TMEM97, PCCA, METTL15, SPRYD7, GINS2, SYNJ2, SETD4, SACM1L, RCAN1, CTNS, HELQ, SRBD1, EMC10, TMEM131, XPC, RNF32, IFT56, CAMK1D, ZMYND8, SRSF4, DCAF5, FRMD7, EHMT2, SLC35B1, SLC35A1, KLHL36, YME1L1, CASP6, IDH1, SNAP23, PPM1M, ATG4C, SECISBP2L, LRR1, IGSF9, OGT, CHAC1, MAP3K8, RBMS1, NUDCD3, ZNF652, NAIF1, CHD1, STRAP, SLC7A6, CPT1A, PCGF3, TPR, DTWD1, SERPINI1, NUDT16, SREK1, TERF2IP, STRN3, SRSF7, DLG1, USP1, APEX1, SAXO1, NCAPD3, DDX39B, STK38, NFKBIE, NCF2, ICE1, TAFA3, HOOK2, CANT1, API5, ATRX, DIAPH2, SEC63, ZFAT, GPM6B, RBM5, POGLUT2, DIDO1, HTD2, RUFY1, ZFAND4, ACER2, PLA2G6, JUN, KIF18A, GPN3, MYO19, CCM2, PIGT, ERMARD, CEP350, IVNS1ABP, SFSWAP, APLP2, NARS1, SRSF11, ADGRA3, GTF3C2, PTER, MARK3, SERINC3, TBC1D23, SCO1, BTBD8, XIAP, PPP6R3, AHCYL2, ZBTB6, CPSF4, FAM174C, SMOX, DAAM1, CTR9, PDIA4, ZDHHC6, CTSH, SAAL1, NIPBL, TSEN2, PEPD, RANGRF, BRD10, PRPF3, CEBPZ, CDC23, BPTF, AANAT, FKBPL, METTL1, ABCC5, R3HCC1, TSPAN33, MAPKAP1, RALGPS2, SEC61A2, TM2D2, CPZ, SMARCA2, ERLEC1, UBA3, CS, RAB28, UBN1, ZNF106, RMP64, DCTN4, GLT8D2, TMEM9B, SELENOI, GNAZ, RAD18, MRM1, TRIM8, USP33, PPP2R1A, C2orf42, DTX2, B3GNT7, ANKRD29, MCUR1, GOT1, REPS2, TBC1D31, SENP2, CHMP7, PHF20L1, CHAMP1, EARS2, ANKRD10, AMACR, RMND5B, MED21, CLCN5, EIF5A2, FBRSL1, BMP15, UBAP1L, E4F1, SLC20A1, PID1, JMJD1C
